Paper: PMC11384995
Gene lists read by software from the paper's tables and supplementary files (Rummagene). Names were converted to human gene symbols, whatever the organism studied; row order is not kept.

Column: Datasheet1.docx-1-Genes
Genes (12): ABCA1, CCL2, CNN1, CX3CL1, CXCL2, HK2, IL6, LDHA, PDK1, SLC2A1, TAGLN, VCAM1

Column: Datasheet1.docx-2-Antibodies
Genes (5): ABCA1, CNN1, JAK2, STAT3, TAGLN
